Paper: PMC7468287
Gene lists read by software from the paper's tables and supplementary files (Rummagene). Names were converted to human gene symbols, whatever the organism studied; row order is not kept.

Column: 41598_2020_Article_71535.nxml--Gene_symbol
Caption: the insula (limited by the limiting insular sulci, contrast structure). We report the top 0.**1**  Genetic expression analysisSH3YL1SUPT16HSOCS7DEFA3EDC3ZNF563PGM5THAP7-AS1IQUBLOC146880VSIG8SBF1MREGSMUG1FONGIVNS1ABPKCNJ3SCN3BDIO3NTF3OR14C36OGTOR11A1MYSM1IRX2SLAMF6ZANAMNCYB561D1FBXL16EGFRCA5ACASKIN2TRIM4OR10J3CSAG2GRIP2MDGA1OR5B17GEMIN7SLC6A15EBF3KRT85ZNF677PDZRN4SNAI2ATXN3SGCGGREM1GABRA4EZRMETDOCK7NCKAP5HPCASTK31AP1ARLRRC8EIL12RB2OR4D6CACNG7ADAT2GYPACTNNA3NEUROD1HIST1H4ELMAN1MYH2CHRM2ETV6TRAF3IP3NANOGPLK1S1CARD16LRRC70ADAMTS18
Genes (73): CA5A, FTCDNL1, AP1AR, ADAT2, KRT85, SUPT16H, CASKIN2, H4C5, TRAF3IP3, CSAG2, SBF1, IVNS1ABP, OR4D6, DOCK7, GEMIN7, OR11A1, DEFA3, CTNNA3, MREG, STK31, NANOG, AMN, DIO3, SLC6A15, NTF3, ZNF563, EGFR, KCNJ3, OR5B17, GREM1, SNAI2, EDC3, SGCG, HPCA, TRIM4, CHRM2, NEUROD1, SCN3B, ATXN3, SH3YL1, ADAMTS18, CARD16, NCKAP5, CACNG7, ZAN, KIZ, MDGA1, MET, SLAMF6, EZR, FBXL16, MYSM1, GABRA4, OGT, EBF3, IL12RB2, MYH2, PDZRN4, LRRC8E, LMAN1, IRX2, IQUB, VSIG8, LRRC70, OR14C36, GYPA, CYB561D1, ZNF677, GRIP2, PGM5, SOCS7, ETV6, SMUG1
